Paper: PMC8477535 (part 10 of 25)
Gene lists read by software from the paper's tables and supplementary files (Rummagene). Names were converted to human gene symbols, whatever the organism studied; row order is not kept.

Column: 12943_2021_1419_MOESM18_ESM.xlsx-C12_DC-1-Unnamed_0; 12943_2021_1419_MOESM18_ESM.xlsx-C12_DC-1-Gene
Caption: (Fig. S6A-B, Table S16). Despite complete clinical clearance, general decreases in inflammatory mediators (Tables S**17**)  Additional file 18: Table S17
Genes (515): ABHD12, ACADVL, ACOT7, ACP5, ACSL1, ADAMDEC1, ADAR, ADGRE5, AFF1, AHNAK, AIF1, AKR1A1, ALDOA, ALOX5, AMDHD2, ANKRD12, ANKRD28, ANPEP, ANXA1, ANXA11, ANXA2, ANXA4, ANXA5, ANXA7, AP2M1, APMAP, APOL6, ARF1, ARHGAP10, ARHGAP18, ARHGDIA, ARHGDIB, ARL6IP1, ARL6IP5, ARLN, ARPC2, ARPC3, ARPC5, ARRB2, ATG7, ATOSB, ATOX1, ATP5F1E, ATP5ME, ATP5MF, ATP5MK, ATP6AP1, ATP6V0D1, ATP6V0E1, ATP6V1F, ATP6V1G1, B2M, BAG3, BCAP31, BCL2A1, BLVRA, BST2, C1QA, C1QB, C1QBP, C1QC, C2, CALHM6, CALM1, CALM3, CALML3, CALR, CAP1, CAPG, CAPN2, CAPNS1, CAPZA2, CAPZB, CAST, CAVIN3, CCDC85B, CCDC88A, CCL13, CCL17, CCL18, CCL4, CCL4L2, CCND3, CCR1, CD163, CD36, CD4, CD47, CD58, CD63, CD68, CD74, CD83, CD9, CD99, CEBPD, CFD, CFL1, CHMP2A, CHMP5, CIAO2A, CISH, CKS2, CLIC1, CLTA, CMKLR1, COLEC12, COLGALT1, COMMD5, COMT, COPE, CORO1C, COX5A, COX5B, COX6C, COX7C, CPM, CREG1, CSF1R, CST3, CSTB, CTSB, CTSC, CTSD, CTSH, CTSS, CTSZ, CXCL10, CXCL14, CXCL16, CXCL8, CYBB, CYRIB, DBI, DBNDD2, DDAH2, DDX60, DEK, DHX58, DMKN, DNAJA1, DNAJB1, DOCK2, DRAP1, DSG1, DSP, DYNLT1, ECM1, EEF1A1, EEF1B2, EEF1G, EIF1, EIF2AK2, EIF2AK4, EIF4A3, ELOB, EMP1, EMP3, ENO1, EPHB2, EPSTI1, ETS2, ETV3, F13A1, FBP1, FBXO7, FCER1A, FGL2, FILIP1L, FKBP1A, FKBP5, FLNA, FMNL1, FOS, FOSB, FOXN3, FPR1, FPR3, FTH1, FTL, FXYD3, FYB1, G0S2, GADD45B, GADD45GIP1, GBP1, GBP2, GBP4, GBP5, GIMAP4, GIMAP7, GLA, GLIPR2, GLRX, GLUL, GNAI2, GNAS, GNG5, GRB2, GRINA, GRN, GSN, GSTO1, GUK1, HCST, HERPUD2, HEXB, HLA-A, HLA-B, HLA-C, HLA-DQA2, HLA-DRB5, HLA-E, HLA-F, HSP90AA1, HSP90AB1, HSPA1A, HSPA1B, HSPA6, HSPB1, HSPD1, HSPE1, HSPH1, HTT, IDS, IER3, IFI27, IFI27L2, IFI35, IFI44, IFI44L, IFI6, IFIH1, IFIT1, IFIT2, IFIT3, IFITM1, IFITM2, IFITM3, IGSF6, IL1B, IL4I1, IL7R, IQGAP1, IQGAP2, IRF7, ISG15, ISG20, ITGB2, ITM2B, JUN, KLF6, KLF9, KRT1, KRT10, KRT14, KRT15, KRT2, KRT5, KRTDAP, KYNU, LAIR1, LAP3, LCP1, LGALS1, LGALS3, LGALS3BP, LGALS7, LGALS7B, LGALS9, LGMN, LHFPL2, LILRA6, LILRB2, LILRB4, LILRB5, LMAN2, LMNA, LRP1, LRRFIP1, LXN, LY6D, LY6E, LYRM2, MACROH2A1, MAFB, MAP4, MARCHF1, MAZ, MBOAT7, MBP, MCUB, MMP19, MORF4L1, MPEG1, MPP1, MRC1, MS4A4A, MS4A7, MSN, MT2A, MTSS1, MVP, MX1, MX2, MYADM, MYL12A, MYL12B, MYL6, NAAA, NDFIP1, NDUFA1, NDUFA3, NDUFA6, NDUFB1, NDUFB2, NDUFB7, NDUFS5, NDUFV2, NECTIN2, NIBAN2, NICOL1, NMI, NR1H3, NR4A1, NR4A2, NRP1, OAS1, OAS2, OAS3, OGDH, ORAI2, P2RY13, PARP14, PARP9, PDIA3, PEA15, PEPD, PERP, PET100, PFKP, PFN1, PGK1, PHACTR1, PKM, PLAAT4, PLAUR, PLD3, PLEC, PLTP, PLXDC2, PNRC1, POMP, PPIB, PPP1R15A, PRDX1, PRKCB, PRR13, PSAP, PSMA6, PSMB10, PSMB2, PSMB6, PSMB8, PSMB9, PSMD11, PSMD7, PSME1, PSME2, PTAFR, PTGS2, PTPN1, PTPN6, PTPRC, PTPRE, RAB13, RAB31, RAB7A, RAC1, RACK1, RAPGEF1, RGCC, RGL1, RGS10, RHOB, RHOG, RNASE1, RNASEK, RNASET2, RNF130, RNF135, RNF181, RNF213, ROCK1, RPN1, RRP7A, RSAD2, RTN4, S100A10, S100A11, S100A14, S100A4, S100A6, S100A7, S100A8, S100A9, SAMD9, SAMD9L, SAMHD1, SAMSN1, SEC14L1, SELENOS, SELENOT, SELPLG, SEM1, SEPTIN11, SEPTIN9, SERF2, SERPINA1, SERPINF1, SERPING1, SFXN3, SH3BGRL3, SHISA5, SIGLEC1, SIPA1L1, SLC16A3, SLC31A2, SLC40A1, SLC43A3, SLC7A8, SLCO2B1, SLFN5, SLIRP, SMCHD1, SMIM3, SNRPG, SNX10, SNX17, SNX2, SNX8, SNX9, SP110, SPG21, SPI1, SPPL2A, SREK1IP1, SRSF5, SSB, ST8SIA4, STAB1, STARD8, STAT1, STAT2, STK17B, SUMO3, SYNGR2, TAGLN2, TALDO1, TAP1, TAPBP, TCIRG1, TCN2, TFRC, TGFB1, TGFBI, TGOLN2, TMBIM4, TMED2, TMED9, TMEM160, TMEM176A, TMEM176B, TMEM37, TMSB10, TNFRSF1A, TNFSF10, TNFSF13B, TPM3, TPM4, TPP1, TPT1, TRIM14, TSC22D3, TSPYL2, TTYH3, TUBGCP2, TVP23A, TXN, TYMP, UBA52, UBE2A, UBE2D1, UBE2D2, UBE2J1, UBE2L6, UBL5, UQCRFS1, VAMP5, VAMP8, VIM, VMP1, VOPP1, WARS1, WDR1, WIPF1, XAF1, YBX1, YWHAB, YWHAH, ZC3H12A, ZEB2, ZFAND2A, ZFP36L2, ZYX

Column: 12943_2021_1419_MOESM18_ESM.xlsx-C13_EC-2-Unnamed_0; 12943_2021_1419_MOESM18_ESM.xlsx-C13_EC-2-Gene
Caption: (Fig. S6A-B, Table S16). Despite complete clinical clearance, general decreases in inflammatory mediators (Tables S**17**)  Additional file 18: Table S17
Genes (227): A2M, ACOT9, ADAM15, ADAR, ADGRF5, APOL1, APP, ARHGAP4, ATP1A1, ATP2B4, ATP5F1E, B2M, BCR, BST2, C1QBP, CCDC85B, CCL14, CCL2, CCN2, CD81, CD93, CDH5, CDKN1A, CFH, CFLAR, CHMP5, CIMAP1B, CLEC14A, CLU, CMPK2, COL18A1, CRIP1, CSNK2B, CST3, CTSS, CXCL12, CXCL14, DDX60L, DEPP1, DHX58, DMKN, DNAJB1, DUSP1, DYNLL1, ECE1, EDN1, EEF1A1, EEF1G, EIF2AK2, ENG, ENPP2, EPAS1, EPSTI1, FAM107A, FBLN5, FLNB, FOS, GADD45B, GADD45GIP1, GBP1, GBP2, GIMAP4, GIMAP8, GNAI2, GRINA, GRN, GSN, GSTO1, HELZ2, HERC5, HERC6, HLA-A, HLA-B, HLA-C, HLA-DQA2, HLA-DRB5, HLA-F, HP1BP3, HSP90AA1, HSP90AB1, HSPA1A, HSPA1B, HSPB1, HSPD1, HSPG2, HSPH1, ICAM2, IFI27, IFI35, IFI44, IFI44L, IFI6, IFIH1, IFIT1, IFIT2, IFIT3, IFIT5, IFITM1, IFITM3, IGFBP3, IRF7, ISG15, ISG20, ITM2B, JAG1, JAG2, JUN, JUNB, KCTD12, KLF5, KRT1, KRT10, KRT14, KRT2, KRT5, LAP3, LGALS3BP, LGALS7, LGALS7B, LGALS9, LPCAT2, LTBP1, LTBP4, LY6D, LY6E, MDK, MMP2, MMRN2, MT2A, MVP, MX1, MX2, N4BP1, NDUFA3, NDUFC1, NICOL1, NMI, NR1D1, NR4A1, NSMCE4A, OAS1, OAS2, OAS3, OASL, PALMD, PARP12, PARP14, PARP4, PARP9, PDCD4, PDZD2, PECAM1, PERP, PLAAT4, PLPP1, PLSCR1, PNRC1, PODXL, PPP1R15A, PSAP, PSMB8, PSMB9, PSME1, PSME2, RAC1, RBCK1, RCAN1, RGS16, RHOB, RIGI, RNF144B, RNF213, RRAGA, RSAD2, S100A7, S100A8, S100A9, SAMD9L, SAMHD1, SEC14L1, SEMA3G, SERPINE2, SERPING1, SHFL, SHISA5, SLC15A3, SLCO2A1, SLFN5, SLIRP, SMCHD1, SON, SP100, SP110, SPATS2L, SRP14, SRSF5, STAT1, SYNE2, SYNPO, TACC1, TAP1, TAP2, TAPBP, TCF4, TCN2, TGFBR2, TLE5, TMCO1, TMEM178A, TMOD3, TNFSF10, TPT1, TRIM21, TRIM22, TSPAN2, TXNIP, TYMP, UBE2L6, UQCRFS1, USP18, UTRN, VWF, WARS1, XAF1, ZBTB16, ZFP36, ZFP36L1

Column: 12943_2021_1419_MOESM18_ESM.xlsx-C14_KC-4-Unnamed_0; 12943_2021_1419_MOESM18_ESM.xlsx-C14_KC-4-Gene
Caption: (Fig. S6A-B, Table S16). Despite complete clinical clearance, general decreases in inflammatory mediators (Tables S**17**)  Additional file 18: Table S17
Genes (392): ACAP1, ACTB, ADGRE5, ADRB2, ALDH2, ALDH3A1, ALDH3A2, ALKBH7, ALOX5AP, ANK3, ANKRD11, ANXA11, ANXA6, APBB1IP, APOBEC3G, APOE, AQP3, ARHGAP15, ARHGAP30, ARHGDIA, ARHGDIB, ARL4D, ARL6IP1, ASH1L, ATF3, ATP5F1E, ATP5ME, AVPI1, BATF, BCAM, BCL10, BEX3, BORCS7, BRD2, BST2, BTF3, C19orf33, C1orf52, CA2, CALD1, CALML3, CAMK4, CAMTA1, CAPN2, CAPNS1, CAVIN1, CBR1, CCDC167, CCDC47, CCN1, CCND1, CD2, CD247, CD27, CD320, CD37, CD3D, CD3E, CD3G, CD47, CD48, CD52, CD53, CD59, CD69, CD70, CD74, CDHR1, CDKN1A, CES2, CFAP68, CHP2, CITED2, CLCA2, CLDN1, CLEC2A, CLNS1A, CLSTN1, COL17A1, CORO1A, COX4I1, COXFA4L2, CRYAB, CSNK2B, CSRP2, CSTA, CTNNA1, CTNND1, CTSC, CXADR, CXCL13, CXCL14, CXCR4, CYBA, CYP3A5, CYTIP, DAAM1, DAPL1, DDIT4, DEGS1, DMKN, DNAJA1, DNAJB1, DOCK2, DOCK8, DSC3, DSE, DSG1, DSP, DST, DUSP1, DYNC1LI2, DYNLL1, EEF1B2, EEF1G, EEF2, EFEMP1, EFNA1, EFNB1, EGLN3, EIF1B, EIF3H, EIF4A2, ELL3, EMB, EML2, EMP3, ENO1, EPHB3, EPHB6, EPSTI1, ERGIC3, ETS1, EXPH5, F11R, FBXL5, FBXW7, FERMT1, FGFBP1, FGFR3, FOS, FOSB, FRMD4A, FUS, FXYD3, FXYD5, FYB1, FYN, GADD45B, GIMAP4, GIMAP7, GJA1, GJB2, GLIPR2, GLRX, GMFG, GOLGA4, GOLGB1, GOPC, GPBP1, GPNMB, GPSM3, GRN, GSTO2, GTSF1, GZMM, H2AC17, HCLS1, HCST, HERPUD1, HES1, HEXIM1, HIGD1A, HLA-DRB5, HOPX, HSP90AA1, HSP90AB1, HSP90B1, HSPA1A, HSPA1B, HSPA2, HSPA5, HSPB1, HSPD1, HSPH1, ICAM3, ID2, ID3, IER2, IER3, IFI27, IFI35, IFI44, IFI44L, IFI6, IFIT3, IFITM1, IFITM2, IFITM3, IFRD1, IGSF8, IL18, IL32, IMPDH2, IRF6, IRF7, ISG15, ISG20, ITGA2, ITGB2, JUN, JUNB, KDELR1, KDM5B, KIR3DL2, KITLG, KLF10, KLF5, KLK11, KMT2C, KRT1, KRT10, KRT15, KRT2, KRT31, LAMB3, LAMB4, LAPTM4A, LAPTM5, LAT, LCK, LCP1, LDAF1, LGALS1, LGALS3, LIMD2, LSP1, LYPD3, MAFB, MARCKS, MFSD2A, MGME1, MLF2, MRPS24, MT2A, MVP, MX1, MYLIP, MYO1G, NAB1, NDUFA11, NDUFA13, NDUFB1, NEDD8, NFE2L2, NFIB, NINJ1, NME1, NME2, NMRK1, NPC2, NR4A1, NUPR1, OAS1, PALMD, PAWR, PBRM1, PDLIM1, PER3, PERP, PFDN5, PFN1, PGF, PGM2L1, PLEKHA1, PLK2, PLTP, PNRC1, POLH, POSTN, PPP1R10, PPP1R13L, PPP1R15A, PPP1R16A, PRDX2, PRRG4, PSMA2, PSMB9, PSME1, PSME2, PTGS1, PTPN7, PTPRC, PTPRCAP, PTPRZ1, PYCARD, RAB13, RAC2, RACK1, RGCC, RHOF, RNASEK, RND3, RRM2, RSRP1, S100A11, S100A4, S100A6, S100A7, S100A8, S100A9, SAMD9L, SAMHD1, SDHD, SELENOW, SELL, SEMA4A, SEPTIN1, SEPTIN6, SERPINB1, SERPINB2, SERPINB3, SERPINB4, SH2D1A, SH2D2A, SH3BGRL3, SH3KBP1, SH3YL1, SKAP1, SLA, SLC1A3, SLC25A6, SLC35E3, SLC38A2, SLC39A6, SLC75A1, SMAD5, SMDT1, SPINT2, SPOCK2, SRGN, SRSF11, ST6GALNAC2, STAT1, STK10, SURF4, SVIL, SYNE2, SYT8, TAF1D, TBC1D10C, TCF7, THEM5, TIPARP, TLE4, TMBIM4, TMEM134, TMEM160, TMEM45A, TMSB10, TMSB4X, TNFRSF4, TOB1, TOMM20, TP53AIP1, TPI1, TPPP3, TPT1, TRAF1, TREM2, TSC22D1, TSPAN2, TUBA1B, TUFT1, TUT4, TXNIP, TYMP, U2AF1, UBB, UBC, UBE2L6, UBXN4, UCP2, UQCRFS1, VSIG10L2, WAS, WDR83OS, WIPF1, XAF1, YBX1, ZAP70, ZFP36L1

Column: 12943_2021_1419_MOESM18_ESM.xlsx-C15_KC-5-Unnamed_0; 12943_2021_1419_MOESM18_ESM.xlsx-C15_KC-5-Gene
Caption: (Fig. S6A-B, Table S16). Despite complete clinical clearance, general decreases in inflammatory mediators (Tables S**17**)  Additional file 18: Table S17
Genes (193): ADRB2, ALDH3A1, ALDH3A2, ANKRD12, ANXA2, APOE, APP, AQP3, ARGLU1, ARID4B, ARL6IP1, ASAH1, ASS1, ATP1B3, ATP5MC2, ATP5ME, ATP6AP2, B2M, BSG, BTF3, CA2, CALD1, CAV1, CBR1, CCNB1IP1, CCND1, CD164, CD46, CD9, CDKN1A, CITED2, CLCA2, CLDN1, COL17A1, COX4I1, CRABP2, CRIP1, CRYAB, CSNK2B, CST3, CSTA, CXCL14, DAPL1, DDB2, DDIT4, DDX17, DEGS1, DHRS7, DMKN, DNAJA1, DNAJB1, DSC1, DSC3, DSG1, DSP, DST, DUSP1, EEF1B2, EEF1G, EEF2K, EFNA1, EIF1B, EIF3A, EIF3E, EML4, EPHB6, EZR, FABP5, FBXW7, FGFBP1, FOS, FOSB, FTH1, FXYD3, GADD45B, GOLGA4, GOLGB1, GOPC, GPNMB, GRN, HLA-A, HNRNPU, HSP90AA1, HSP90AB1, HSP90B1, HSPA1A, HSPA1B, HSPA2, HSPA5, HSPA8, HSPH1, ID2, ID3, IER2, IER3, IFI27, IFITM1, IFITM3, IGSF8, IL20RB, ISG15, ITGA2, ITM2A, JUN, KLF5, KLK11, KMT2E, KRT1, KRT10, KRT15, KRT16, KRT2, KRT6A, KRT6B, LAMB3, LAMTOR4, LAPTM4A, LDAF1, LGALS3, LGALS7, LGALS7B, LSP1, LY6D, LYPD3, MAFB, MDH1, MGME1, MT2A, MX1, NAA10, NAB1, NDUFA13, NDUFB1, NFE2L2, NHERF1, NINJ1, NME2, NR4A1, NUPR1, OSTC, PERP, PFN1, PHF3, PLP2, PNRC1, POSTN, PPDPF, PRKAR1A, PRNP, PRXL2A, PSAP, RBM25, RNASEK, RSL1D1, RSRP1, RTN3, RTN4, S100A11, S100A2, S100A7, S100A8, S100A9, SCAF11, SERPINB3, SERPINB4, SFN, SFPQ, SLC38A2, SLC39A6, SMIM7, SOD2, SPINT2, SRSF11, ST6GALNAC2, SUB1, SYNE2, SYPL1, SYT8, TMBIM1, TMED4, TMEM45A, TMEM59, TMEM87A, TP53AIP1, TPT1, TXNIP, TYMP, UBB, UBC, UBE2L6, UBXN4, ZFP36L1, ZPR1

Column: 12943_2021_1419_MOESM18_ESM.xlsx-C16_LEC-Unnamed_0; 12943_2021_1419_MOESM18_ESM.xlsx-C16_LEC-Gene
Caption: (Fig. S6A-B, Table S16). Despite complete clinical clearance, general decreases in inflammatory mediators (Tables S**17**)  Additional file 18: Table S17
Genes (201): ACKR3, ACSL5, ACTN1, ADAR, AGTRAP, AK2, ANXA2, ANXA5, AP2M1, APP, ARF1, ARL6IP1, ARPC3, B2M, BCAP31, BCL2L1, BCL6B, BST2, C1QBP, CALR, CAPZB, CCDC85B, CCND1, CD151, CD99, CDC42EP2, CDC42EP3, CDH13, CDH5, CIMAP1B, CMPK2, COL18A1, COL4A1, COL4A2, COX7A1, CST3, CTSA, CTSS, CXCL14, CYB5R3, DIPK2B, DMKN, DNAJB1, DNAJC19, EEF1A1, EEF1G, EIF2AK2, ENG, EPSTI1, ESAM, F2RL3, FAM43A, FKBP1A, FLNA, FLNC, GADD45GIP1, GGT5, GNS, GRN, GSDMD, GTF3A, GUK1, HERC6, HEXB, HLA-A, HLA-B, HLA-C, HMOX2, HOOK3, HSPA1A, HSPA1B, HSPG2, HYAL2, IFI35, IFI44L, IFI6, IFIT1, IFIT3, IFITM3, IGFBP7, IL32, IRF7, IRF8, ISG15, ISG20, ITM2B, KDELR2, KRT1, KRT10, KRT14, KRT5, LAMC1, LAP3, LAYN, LGALS7, LGALS7B, LGALS9, LMNA, LY6E, MAN1A1, MANSC1, MGP, MMRN1, MRPL20, MRPL52, MRPS18C, MT2A, MX1, MX2, MYDGF, MYO1D, MYOF, NDST1, NDUFA3, NDUFB7, NDUFV2, NICOL1, NMI, NNMT, OAS1, OAS2, OPTN, OVCA2, PARP14, PARP9, PDIA6, PDLIM1, PDPN, PECAM1, PFN1, PGLS, PHF11, PLEC, PMP22, PNPLA2, PPIB, PRCP, PRSS23, PSMB8, PSMB9, PSMC1, PSME1, PSME2, PTPRN2, RAB32, RAI14, RAMP2, RBMS1, RCN1, RHOB, RHOJ, ROMO1, RPN1, RRBP1, RSAD2, S100A6, S100A7, S100A8, S100A9, SDF2L1, SEM1, SERPING1, SHFL, SHISA5, SIL1, SLFN5, SLIRP, SNRPB, SP100, SPHK1, SPR, STAT1, STOM, SYAP1, TAF6, TAP1, TAP2, TBCB, TBX1, TFG, TGFB1, TGFBR2, TIE1, TIMP3, TMEM230, TMEM258, TMSB10, TNFRSF12A, TNFRSF4, TNFSF10, TNXB, TPM4, TUSC3, TYMP, UBE2L6, UQCRFS1, VAMP3, VCP, VWF, WARS1, YBX1

Column: 12943_2021_1419_MOESM18_ESM.xlsx-C17_other-Unnamed_0; 12943_2021_1419_MOESM18_ESM.xlsx-C17_other-Gene
Caption: (Fig. S6A-B, Table S16). Despite complete clinical clearance, general decreases in inflammatory mediators (Tables S**17**)  Additional file 18: Table S17
Genes (50): ATP5F1E, BST2, COL12A1, CST3, DMKN, DNAJB1, DSG1, EEF1G, EPSTI1, FTH1, GADD45GIP1, HLA-B, HLA-C, HSP90AA1, HSPA1A, HSPA1B, IFI27, IFI44L, IFI6, IFIT1, IFIT3, IFITM1, IFITM3, IGFBP7, IRF7, ISG15, KRT1, KRT10, KRT14, KRT5, LGALS7B, LY6D, LY6E, MRPL52, MX1, MX2, NICOL1, NNMT, OAS1, OAS3, OGFOD3, PFN1, PLSCR1, RNASEK, S100A8, S100A9, SERF2, STAT1, TMSB10, TPM4

Column: 12943_2021_1419_MOESM18_ESM.xlsx-C18_MFB-2-Unnamed_0; 12943_2021_1419_MOESM18_ESM.xlsx-C18_MFB-2-Gene
Caption: (Fig. S6A-B, Table S16). Despite complete clinical clearance, general decreases in inflammatory mediators (Tables S**17**)  Additional file 18: Table S17
Genes (49): ACAA1, B2M, BST2, C1S, CFH, CNN3, CRIP1, CST3, DMKN, DNAJB1, DTWD1, FBLIM1, FILIP1L, FTH1, GBP1, HERC6, HLA-A, HLA-B, HLA-C, HLA-E, HMOX2, HSP90AA1, HSPA1A, HSPA1B, HSPB1, IFI27, IFI44L, IFI6, IFIT3, IFITM1, IFITM3, IGFBP7, ISG15, ITM2B, KRT14, LGALS3BP, LY6E, MGP, MT2A, MX1, MX2, PLSCR1, S100A8, S100A9, SERPING1, STAT1, STEAP4, TYMP, WARS1

Column: 12943_2021_1419_MOESM6_ESM.xlsx-CellPhoneDB-gene_a
Caption: of ligand-receptor pairs (R) from CellPhoneDB [28] within each sample (Fig. 4 D-E, Table S**5**)  Additional file 6: Table S5
Genes (45): ALOX5, ANXA1, CCL21, CCL4, CCL5, CCR7, CCR8, CD2, CD226, CD40, CD44, CD70, CD72, CD74, CD96, CRTAM, CSF2, CXCL12, CXCL13, CXCL2, CXCR3, FAM3C, HLA-B, HLA-F, ICAM1, IGFL2, LGALS9, LILRA4, LTA, MDK, MIF, NOTCH1, PTPRC, PVR, SELE, SELL, SELP, TFRC, TNF, TNFRSF10A, TNFRSF10C, TNFRSF13B, TNFRSF1B, TNFSF10, XCR1

Column: 12943_2021_1419_MOESM6_ESM.xlsx-CellPhoneDB-gene_b
Caption: of ligand-receptor pairs (R) from CellPhoneDB [28] within each sample (Fig. 4 D-E, Table S**5**)  Additional file 6: Table S5
Genes (53): ACKR1, ACKR4, ALOX5AP, APP, BST2, CADM1, CCL18, CCL19, CCR4, CCR7, CCR8, CD22, CD34, CD40LG, CD58, CD70, CD96, CLEC2D, COLEC12, COPA, CSF1R, CXCR4, DPP4, FLT4, FPR2, FPR3, GLG1, GRN, HAVCR2, IGFLR1, JAG1, KIR3DL2, LILRB1, LRP1, MIF, MRC1, MRC2, NECTIN1, NECTIN2, RIPK1, SELE, SELPLG, SEMA4D, SLC1A5, SORL1, SPN, TNFRSF14, TNFRSF17, TNFRSF1B, TNFSF10, TNFSF13B, XCL1, XCL2

Column: 12943_2021_1419_MOESM14_ESM.xlsx-Clustermarker_MF311-Unnamed_0; 12943_2021_1419_MOESM14_ESM.xlsx-Clustermarker_MF311-gene
Caption: lesion; Fig. 7 F-G. Both TC-6 and TC-8 were rich in CCR7 expression (Table S**13**)  Additional file 14: Table S13
Genes (181): A2M, ACKR1, ACTA2, ACTC1, ACTG2, ADIRF, APOD, APOE, AQP3, ATF5, BANK1, C1QA, C1QB, C1QC, C1S, C3, CALML5, CCDC80, CCL13, CCL14, CCL17, CCL18, CCL19, CCL21, CCL22, CCL27, CCL4, CCL5, CCR7, CD1C, CD37, CD52, CD69, CD7, CD74, CD79A, CD79B, CD83, CD8A, CENPF, CFD, CLDN5, CLEC3B, CLU, COL17A1, COL1A1, COL1A2, COL3A1, COL6A2, CPVL, CREM, CST3, CTSW, CXCL10, CXCL13, CXCL14, CXCL9, CXCR4, DCN, DEFB4A, DMKN, DST, EGFL7, F13A1, FABP4, FCER1G, FSCN1, FTL, FXYD3, FYB1, GIMAP4, GNG11, GNLY, GZMA, GZMB, GZMK, H2AZ1, H4C3, HACD1, HLA-DPA1, HLA-DPB1, HLA-DQA1, HLA-DQB1, HLA-DRA, HLA-DRB1, HMGB1, HMGB2, HMGN1, IFI6, IFIT1, IFITM1, IGFBP7, IGFL2, IL7R, ISG15, ISG20, ITGB1, ITM2A, JCHAIN, JUNB, KRT14, KRT15, KRT16, KRT5, KRT6A, KRT6B, KRTDAP, LAT, LGALS7, LGALS7B, LTB, LTF, LUM, LY6D, LYVE1, LYZ, MAL, MFAP5, MMRN1, MS4A1, MT1M, MT1X, MT2A, MX1, MX2, MYH11, MYL9, MZB1, NKG7, NNMT, NR4A2, PASK, PECAM1, PERP, PFN1, PLA2G2A, PLTP, PLVAP, PRDX1, PTHLH, RAMP2, RAMP3, RGS1, RGS5, RHOH, RNASE1, S100A14, S100A2, S100A7, S100A8, S100B, SAMD9, SBSN, SELENOP, SFN, SLC2A3, SOD1, SPARC, SPARCL1, SPRR2E, STMN1, TAGLN, TFF3, TFPI, THY1, TM4SF1, TNC, TNFRSF4, TOP2A, TPM1, TPM2, TSC22D3, TUBA1B, TUBB, TXN, TYROBP, UBD, UBE2C, VWF, XCL1, XCL2

Column: 12943_2021_1419_MOESM14_ESM.xlsx-TRA_CAG_vs_CAV-Unnamed_0; 12943_2021_1419_MOESM14_ESM.xlsx-TRA_CAG_vs_CAV-gene
Caption: lesion; Fig. 7 F-G. Both TC-6 and TC-8 were rich in CCR7 expression (Table S**13**)  Additional file 14: Table S13
Genes (33): BIRC5, CARHSP1, CCL18, CCND2, CDCA7, CDO1, CLU, COL1A1, COL6A1, COL6A2, CORO1B, DCN, H2AZ1, H4C3, IFITM3, KRT14, KRTDAP, LGALS7B, LY6D, MT-CO3, PRDX1, S100A2, S100A7, S100A8, S100A9, SELENOM, SPARC, STMN1, TNC, TNFRSF4, TNIP3, TRAT1, UBE2C

Column: 12943_2021_1419_MOESM14_ESM.xlsx-Mal_clone_follow_up_vs_patch-Unnamed_0; 12943_2021_1419_MOESM14_ESM.xlsx-Mal_clone_follow_up_vs_patch-gene
Caption: lesion; Fig. 7 F-G. Both TC-6 and TC-8 were rich in CCR7 expression (Table S**13**)  Additional file 14: Table S13
Genes (834): AAK1, ABRACL, ACOT7, ACTB, ACTG1, ACTN4, ACTR3, ACYP1, ADI1, AHNAK, AKAP9, AKIP1, ALOX5AP, ANAPC11, ANAPC15, ANAPC16, ANKRD11, ANKRD28, ANP32B, ANXA1, ANXA2, ANXA5, AP1M1, AP2S1, APP, ARF5, ARHGDIA, ARID5B, ARL2, ARL4A, ARL6IP4, ARL6IP6, ARMC2, ARPC1B, ASF1B, ASPM, ATF5, ATM, ATOX1, ATP5F1E, ATP5IF1, ATP5MC1, ATP5MC3, ATP5ME, ATP5MG, ATP5MJ, ATP5MK, ATP5PF, ATP6V0B, ATP6V0C, ATXN7L1, AURKAIP1, B2M, BACH1, BAIAP3, BANF1, BATF, BAX, BBLN, BIN2, BIRC5, BLOC1S1, BNIP3L, BOLA3, BRD2, BTG1, BTG2, BUD23, BUD31, C11orf98, C12orf75, C19orf53, C1GALT1, CALM3, CAMK4, CARD16, CARHSP1, CCDC124, CCDC167, CCL18, CCM2, CCNA2, CCNB1, CCNB2, CCND2, CCR7, CCT4, CCT8, CD247, CD37, CD3E, CD3G, CD44, CD48, CD5, CD52, CD53, CD58, CD63, CD69, CD70, CD74, CD79A, CD79B, CD82, CD84, CD8A, CD9, CD96, CD99, CDC20, CDC42, CDC42SE2, CDCA3, CDCA4, CDCA5, CDCA7, CDCA8, CDHR3, CDK1, CDK2AP2, CDK4, CDK6, CDKN1A, CDKN1B, CDKN3, CDO1, CENPF, CENPK, CENPM, CENPU, CENPW, CENPX, CFL1, CFLAR, CHCHD5, CHD1, CHD2, CHN1, CHRNA6, CHST12, CIAO2A, CIAO2B, CIRBP, CISD2, CITED2, CKLF, CKS1B, CKS2, CLIC1, CLPP, CNN2, CNOT7, COA3, COPE, COPS9, CORO1B, COX14, COX17, COX5A, COX5B, COX6A1, COX6B1, COX7A2, COX7B, COX7C, COX8A, CPSF6, CRIP1, CRYBG1, CSDE1, CSNK2B, CST7, CSTB, CTBS, CTSB, CTSC, CXCL13, CXCR4, CYB5A, CYBA, CYLD, CYRIB, DBI, DCTN2, DDB2, DDIT4, DDT, DDX17, DDX3X, DDX5, DDX6, DECR1, DHFR, DHPS, DNAJA1, DNAJB1, DNAJC15, DNAJC9, DNMT1, DOK2, DPM2, DPY30, DSTN, DTYMK, DUSP1, DUT, DYNLL1, DYNLRB1, DYNLT1, EDF1, EEF1A1, EEF1G, EIF3E, EIF3F, EIF3H, EIF3L, EIF4B, EIF4E, EIF4G2, EIF4H, EIF5, EIF5A, EIF6, EMC6, EPB41, EPC1, EPHX2, ERAP2, ERH, ETHE1, EVI2B, EVL, EWSR1, FABP5, FAM177A1, FAU, FBLN5, FCMR, FEN1, FKBP11, FKBP1A, FKBP2, FKBP5, FNBP4, FNTA, FOXP1, FTH1, FTL, FUS, FUT7, FYB1, FYN, GABARAP, GADD45B, GALNT2, GAPDH, GATA3, GCC2, GCHFR, GDI2, GIMAP4, GIMAP5, GIMAP6, GIMAP7, GINS2, GIT2, GLG1, GLIPR2, GLUL, GNG13, GNG4, GNG5, GNLY, GOLGA7, GPR174, GPR183, GPX4, GSTK1, GSTP1, GTF2A2, GTF2H5, GTF3A, GTF3C6, GTSE1, GUK1, GYPC, GZMM, H1-0, H1-10, H1-4, H2AC25, H2AZ1, HBP1, HCFC1R1, HELLS, HIF1A, HLA-A, HLA-B, HLA-C, HLA-F, HMGB1, HMGB2, HMGN2, HMGN3, HNRNPK, HP1BP3, HPGDS, HPRT1, HSBP1, HSD17B10, HSP90B1, HSPB1, HSPD1, HSPE1, IAH1, ICAM3, ICOS, ID3, IDH2, IER2, IER3IP1, IFI6, IFITM1, IFITM2, IFITM3, IFT25, IGFL2, IKZF2, IL16, IL32, IL6R, ILK, INSIG1, IQGAP1, IRF1, ISG15, ISG20, IST1, ITGAL, ITGB1, ITGB2, ITPR1, JPT1, JTB, JUN, JUNB, KAT6B, KCNMA1, KGD4, KIR2DL3, KIR3DL2, KLF6, KLHL42, KMT2E, KPNA2, KRT14, KRT16, KRT17, KRT5, KRT6A, KRT7, KRTCAP2, KRTDAP, LAIR2, LAMTOR2, LAMTOR5, LAT, LBH, LCP2, LDHA, LDHB, LEF1, LGALS1, LGALS3, LGALS7B, LIMD2, LIMS1, LIMS2, LITAF, LMF2, LMNA, LMNB1, LMO4, LRRFIP1, LRRN3, LSM6, LSM7, LTA, LTB, LY6D, LY6E, LY9, MAD2L1, MAF1, MAGOH, MAGOHB, MAL, MAP1LC3B, MARF1, MBNL2, MCM3, MCM5, MCM7, MCRIP1, MEA1, METTL26, MFNG, MGST3, MICOS10, MICOS13, MIEN1, MIF, MND1, MORC3, MPC2, MPG, MRPL11, MRPL17, MRPL20, MRPL27, MRPL34, MRPL36, MRPL41, MRPL51, MRPL52, MRPL55, MRPL57, MRPS12, MRPS15, MRPS16, MRPS18C, MRPS21, MRPS34, MRPS6, MSN, MT1X, MT2A, MTCH2, MTDH, MTHFD2, MTLN, MX1, MYCBP, MYDGF, MYL12A, MYL12B, MYL6, MZT1, NAA38, NAP1L4, NASP, NBAS, NDE1, NDFIP2, NDUFA1, NDUFA11, NDUFA12, NDUFA13, NDUFA2, NDUFA6, NDUFA7, NDUFA8, NDUFAF3, NDUFB1, NDUFB11, NDUFB2, NDUFB3, NDUFB4, NDUFB6, NDUFB7, NDUFC1, NDUFC2, NDUFS5, NDUFS6, NDUFS7, NDUFS8, NDUFV2, NEDD8, NELL2, NFATC3, NHP2, NIBAN1, NINJ1, NLRC5, NME1, NME2, NOP10, NR4A2, NSD3, NT5C3A, NUDT4, NUDT5, NUF2, NUSAP1, OAZ1, ORMDL2, OST4, OSTF1, P2RY10, PA2G4, PABPC1, PAGE5, PAK2, PARK7, PASK, PCBP2, PCLAF, PCM1, PCMT1, PCMTD1, PCNA, PDCD1, PDCD5, PDIA3, PELI1, PEX2, PFDN2, PFDN4, PFDN6, PFN1, PGAM1, PGLS, PHB1, PHF3, PHF5A, PHPT1, PI16, PIGC, PIM2, PKMYT1, PLAAT4, PLEK, PLP2, PNISR, PNKD, PNRC1, POLR1H, POLR2F, POLR2I, POLR2K, POLR2L, POLR3K, POMP, POP5, PPA1, PPDPF, PPIB, PPP1CC, PPP1R15A, PRDX1, PRDX3, PRG4, PRKACB, PRKCB, PRKCH, PSMA1, PSMA3, PSMA4, PSMA7, PSMB10, PSMB2, PSMB3, PSMB4, PSMB6, PSMB8, PSMB9, PSMD8, PSMD9, PTGER4, PTGES3, PTHLH, PTMA, PTPRC, PTRHD1, PTTG1, PUDP, PYHIN1, PYURF, RAB11A, RAB2A, RABAC1, RAD23A, RAN, RANBP1, RASA4, RASAL3, RASSF5, RB1CC1, RBBP6, RBL2, RBM8A, RBMS1, RBX1, RCSD1, RDH10, REEP5, REL, REXO2, RHOA, RHOH, RILPL2, RIPOR2, RNASEH2A, RNASEH2C, RNASET2, RNF149, RNF19A, RNH1, ROMO1, RPA1, RPA2, RPA3, RRM1, RRM2, RRP7A, RSL1D1, RTKN2, RTRAF, S100A10, S100A11, S100A2, S100A4, S100A6, S100A7, S100A8, S100A9, SAMD9, SAMSN1, SARAF, SASH3, SAT1, SCG2, SCML4, SDF4, SEC11A, SEC11C, SEC61B, SEC61G, SELENOH, SELENOK, SELENOT, SELL, SENP6, SEPHS2, SEPTIN1, SEPTIN6, SEPTIN9, SERF2, SERINC1, SERP1, SERPINB4, SERPINB9, SF3A1, SF3B1, SF3B6, SFN, SFXN1, SH2D2A, SH3BGRL3, SIRPG, SIVA1, SKA2, SKAP1, SLA, SLAMF1, SLAMF6, SLC25A3, SLC25A36, SLC2A3, SLC38A2, SLFN5, SLIRP, SMC4, SNRNP25, SNRNP40, SNRPB, SNRPB2, SNRPD1, SNRPD2, SNRPD3, SNRPE, SNRPF, SNRPG, SNU13, SNX20, SNX29, SOX4, SPCS1, SPCS2, SPG7, SPN, SPNS1, SPTSSA, SQSTM1, SRA1, SRGN, SRP14, SRPK2, SRRT, SRSF2, SRSF3, SRSF5, SSB, SSNA1, SSR3, ST7, STARD3NL, STK17A, STMN1, SUB1, SUMO1, SUMO2, SUSD4, SYNE2, SYNGR2, SYTL3, TAGAP, TALDO1, TAP1, TAX1BP1, TBCA, TBCB, TC2N, TCF7, TERF2IP, TESPA1, TEX30, THRAP3, THYN1, TIMM13, TIMM8B, TK1, TMA7, TMC6, TMED4, TMEM106B, TMEM106C, TMEM123, TMEM14A, TMEM167A, TMEM219, TMEM243, TMEM256, TMEM258, TMPO, TMSB10, TMSB4X, TNFAIP3, TNFRSF18, TNFRSF25, TNIK, TNIP3, TOB1, TOMM22, TOMM5, TOP2A, TOX, TPI1, TPR, TPX2, TRAM1, TRAT1, TRIB2, TRIR, TRMT112, TRNAU1AP, TSC22D1, TSC22D3, TSHZ2, TSPAN14, TSPO, TSTD1, TUBA1A, TUBA1B, TUBA4A, TUBB, TUBB4B, TUBG1, TWF2, TXN, TXNDC17, TXNIP, TXNL1, TYMP, UBA2, UBAC2, UBC, UBE2A, UBE2B, UBE2C, UBE2D2, UBE2I, UBE2N, UBE2T, UBE3A, UBL5, UQCC2, UQCR10, UQCR11, UQCRC2, UQCRFS1, UQCRH, UQCRQ, UTRN, VBP1, VCP, VDAC1, VDAC2, VIM, VPS29, VSIR, WAS, WDR83OS, YEATS4, YIF1A, YME1L1, YPEL5, YWHAE, YWHAZ, ZC3HAV1, ZDHHC12, ZFP36, ZFP36L1, ZFP36L2, ZFR, ZG16B, ZMYND8, ZNF292, ZNF331, ZNF365, ZNF800, ZNRD2, ZWINT

Column: 12943_2021_1419_MOESM14_ESM.xlsx-Mal_clone_follow_up_vs_plaque-Unnamed_0; 12943_2021_1419_MOESM14_ESM.xlsx-Mal_clone_follow_up_vs_plaque-gene
Caption: lesion; Fig. 7 F-G. Both TC-6 and TC-8 were rich in CCR7 expression (Table S**13**)  Additional file 14: Table S13
Genes (667): AAK1, ABHD14B, ACAP2, ACOT2, ACTR3, ADA, ADAR, ADI1, AEBP1, AICDA, AKR1A1, AKR1B1, ALOX5AP, ANAPC16, ANKRD44, ANP32B, ANXA1, ANXA11, AP1M1, AP1S1, APEX1, APOBEC3C, APOBEC3G, APP, AQP3, ARF5, ARID5A, ARL2BP, ARL4A, ARL6IP4, ARL6IP5, ARPC1B, ASS1, ATF5, ATIC, ATOX1, ATP1B3, ATP5F1E, ATP5MK, ATP5PF, ATP6V0B, ATP6V0C, ATP6V0E1, AURKAIP1, AZIN1, B2M, BAIAP3, BATF, BAZ1A, BCLAF1, BFAR, BIRC3, BNIP3L, BOLA3, BST2, BTG1, BUD23, BUD31, BZW2, C11orf98, C19orf53, C1GALT1, C1QBP, CADM1, CALM1, CALR, CAMK4, CARD16, CASP4, CBR3, CCDC25, CCDC85B, CCL18, CCM2, CCNB1IP1, CCND3, CCT6A, CD27, CD37, CD3G, CD40LG, CD47, CD48, CD53, CD74, CD79A, CD82, CD9, CDCA7, CDHR3, CDK1, CDK2AP2, CDK6, CDKN1A, CDO1, CENPM, CENPU, CFLAR, CHLSN, CHMP4B, CHN1, CHRNA6, CHST12, CIAO2B, CIB1, CLDND1, CLPP, CNOT1, COA1, COA3, COCH, COMMD6, COPS9, CORO1A, CORO1B, COX14, COX17, COX5A, COX5B, COX6A1, COX6B1, COX7A2, COX7B, COX7C, COX8A, CPM, CPNE2, CPNE3, CPSF6, CRIP1, CRYBG1, CST3, CST7, CSTB, CTLA4, CTSB, CTSC, CTSL, CXCL10, CXCL13, CXCL14, CYC1, CYLD, CYRIB, DCTPP1, DDIT4, DDOST, DDT, DECR1, DEK, DHPS, DKC1, DLD, DNAJC15, DNPH1, DPP7, DRAP1, DUSP4, DUT, DYNLL1, DYNLRB1, DYNLT1, EAPP, EDF1, EEF1G, EIF1, EIF2AK1, EIF3E, EIF3F, EIF3H, EIF3K, EIF4A2, EIF4A3, EIF4G2, EIF4H, EIF5, EIF5A, ELOVL1, EMB, EMC6, ENO1, EPHX2, ETHE1, EVI2B, EVL, EWSR1, EZH2, FAU, FGFR1, FKBP11, FKBP2, FKBP3, FKBP5, FNBP4, FNTA, FOXN3, FPGS, FTH1, FUS, FUT8, FXYD5, FYB1, GABARAP, GABARAPL2, GADD45B, GADD45GIP1, GALNT2, GATA3, GIMAP4, GINS2, GIT2, GLUL, GNG5, GNLY, GPAA1, GPR155, GPR174, GRB2, GRK2, GRSF1, GTF2H5, GTF2I, GTF3A, GUK1, GUSB, GYPC, H1-0, H1-10, H1-3, H1-4, H2AX, H2AZ2, HACD1, HCST, HILPDA, HLA-A, HMGA1, HMGB3, HMGN1, HMGN2, HNRNPAB, HNRNPC, HNRNPK, HNRNPR, HNRNPU, HP1BP3, HPGDS, HSP90AA1, HSP90AB1, HSPA1A, HSPB1, HTATSF1, HVCN1, ICA1, ICAM3, ICOS, ID3, IDH2, IER2, IFITM2, IFITM3, IFT25, IGFBP4, IGFL2, IGFLR1, IL16, IL32, IL7R, ILF2, ILF3, IMPDH2, INSIG1, IQGAP1, IQGAP2, ISG20, ITGB1, ITM2A, ITM2B, ITM2C, JTB, JUN, JUNB, KGD4, KHDRBS1, KIF22, KIF2A, KIR2DL1, KIR2DL3, KIR3DL2, KLF6, KLHL42, KRT1, KRT10, KRT14, KRT16, KRT17, KRT6A, KRT7, KRTCAP2, KRTDAP, LAGE3, LAIR2, LAMTOR2, LAMTOR5, LAT, LEF1, LGALS1, LGALS7B, LIMD2, LITAF, LMNB1, LMO4, LRPPRC, LRRFIP1, LRRFIP2, LRRN3, LSM7, LY6D, LY6E, LYPLA1, MACROH2A1, MAF1, MAP1LC3B, MAT2B, MBP, MCM4, MCM7, MCRIP1, MCUB, MDH2, MEAF6, METTL26, MGST3, MICOS13, MIEN1, MIF, MIS18BP1, MORC3, MPG, MPRIP, MRPL34, MRPL41, MRPL51, MRPL54, MRPL57, MRPS21, MRPS34, MRPS6, MT2A, MTDH, MTHFD1, MTHFD2, MTLN, MX1, MYDGF, MYL12A, MYL12B, MYL6, MZT1, MZT2A, MZT2B, N4BP2L2, NAA10, NAA38, NAP1L4, NAPRT, NASP, NBAS, NCBP2AS2, NCOR1, NDFIP1, NDFIP2, NDUFA1, NDUFA11, NDUFA2, NDUFA3, NDUFA6, NDUFA7, NDUFAF3, NDUFB11, NDUFB3, NDUFB4, NDUFB7, NDUFC1, NDUFC2, NDUFS6, NDUFS7, NDUFS8, NDUFV2, NFKBIA, NHP2, NIBAN1, NINJ1, NIPSNAP2, NME2, NOB1, NOL7, NONO, NOP10, NRROS, NSD3, NT5C, NUB1, NUCB2, NUCLEOLIN, NUDT21, NUTF2, OAZ1, ORMDL2, OSBPL8, OST4, OXA1L, P4HB, PABPC1, PAGE5, PAK2, PARN, PARP1, PCM1, PDCD1, PDCD5, PDIA3, PDIA4, PET100, PEX2, PFDN2, PFDN4, PFN1, PGLS, PHPT1, PI16, PIK3IP1, PITHD1, PKIG, PKM, PLEK, PLP2, PMAIP1, PMPCB, PNKD, PNN, PNRC1, POLD2, POLD4, POLR2K, POLR2L, PPFIBP1, PPM1G, PPP1CC, PPP1R2, PPP4C, PRDX1, PRELID1, PRKAR1B, PRKDC, PRMT1, PSIP1, PSMA6, PSMB10, PSMB3, PSMB9, PSMC1, PSMD3, PSMD7, PSME2, PTDSS1, PTGER4, PTHLH, PTMA, PTP4A3, PTPN6, PTPRCAP, PUF60, PYHIN1, PYURF, RAB11FIP1, RAB2A, RAB4A, RABAC1, RALY, RANBP1, RBBP6, RBL2, RBM17, RBM25, RBM3, RBMS1, RBMX, RBX1, RCSD1, REEP5, RGS1, RHBDD2, RHEB, RHOG, RILPL2, RNASET2, RNF126, RNF213, RNPS1, ROMO1, RPA1, RPN2, RRM2, RSL1D1, RSRP1, S100A10, S100A11, S100A2, S100A4, S100A6, S100A7, S100A8, S100A9, SAMD9, SARAF, SATB2, SCCPDH, SCG2, SCML4, SDF2L1, SDHAF3, SEC11C, SEC61B, SELENOK, SEPHS2, SEPTIN9, SERF2, SERP1, SERPINB4, SET, SF3B1, SF3B2, SF3B4, SFPQ, SH2D2A, SH3BGRL3, SIGMAR1, SKAP1, SLA, SLAMF1, SLC25A3, SLC25A39, SLC75A1, SLC9A9, SMAP2, SMARCB1, SMARCC1, SMG1, SNRPG, SNW1, SNX10, SNX3, SOX4, SPCS1, SPG7, SPINT2, SPN, SPNS1, SPOCK2, SQSTM1, SRA1, SRGN, SRPK2, SRRM2, SRRT, SRSF4, SRSF5, SSNA1, SSR4, SSRP1, ST7, STARD3NL, STAT3, STAU2, STK17A, STK4, SUMO3, SUPT16H, SYNCRIP, SYNGR2, SYTL3, TAF15, TBCA, TCEA1, TCEAL4, TCERG1, TCF7, TERF2IP, TESPA1, TFRC, TGFB1, THEM4, THRAP3, TIGIT, TIMP1, TLE5, TLK1, TMA7, TMED3, TMEM123, TMEM160, TMEM219, TMEM256, TMEM258, TMEM50A, TMSB10, TMX1, TNFRSF18, TNFRSF25, TNFSF8, TNIP3, TOMM5, TPM4, TRAP1, TRAPPC5, TRAT1, TRIO, TRIR, TRMT112, TSC22D1, TSC22D3, TSHZ2, TSPO, TSTD1, TTC3, TUBA1A, TUBA1B, TUBA4A, TUBB4B, TWF2, TXNIP, TYMP, UBA2, UBC, UBE2C, UBE2D2, UBE2I, UBE2J2, UBE2N, UBE2V2, UBE3A, UBL5, UBTF, UBXN1, UCP2, UGP2, UQCC2, UQCR10, UQCR11, UQCRC2, UQCRFS1, UQCRQ, UXT, VCP, VIM, VOPP1, VPS29, VRK1, WAS, YBX1, YIF1A, YY1, ZDHHC12, ZFP36L1, ZFR, ZNF292

Column: 12943_2021_1419_MOESM9_ESM.xlsx-Clustermarkers-gene
Caption: 6 A, Table 1. T-cell subsets contained generally comparable cell counts in early-stage MF (9**8**)  Additional file 9: Table S8
Genes (88): CCL1, CCL3, CCL4, CCL4L2, CCL5, CCR7, CD7, CD8A, CD8B, CDKN1B, CENPF, CLEC2B, COL17A1, CREM, CSF2, CTLA4, CTSW, CXCL10, CXCL13, CXCL14, CXCR4, DCD, DCN, DNAJB1, DSC3, DST, EPHX2, FCER1G, FOXP3, GBP5, GIMAP4, GIMAP7, GNLY, GZMA, GZMB, GZMH, GZMK, H4C3, HLA-A, HMGB2, HSPA1A, HSPA1B, IFI6, IFIT1, IFNG, IGFL2, IL7R, ISG15, ISG20, JCHAIN, JUN, JUNB, KRT14, KRT15, KRT19, KRT5, KRT81, KRT86, LGALS1, LIMD2, LY6E, MAL, MUCL1, MX1, MX2, MZB1, NBAS, NKG7, NR4A2, PASK, PRF1, PRG4, SAMD9, SCGB2A2, SLC2A3, SLC38A2, STMN1, TIGIT, TNFRSF18, TNFRSF4, TOB1, TOP2A, TSC22D3, TUBA1B, UBE2C, XCL1, XCL2, ZNF331
